Paper: PMC12301291
Source: Rummagene, which extracts columns of genes from supplementary tables. Genes are given as human symbols even where the study used another organism, and not in the table's order.

Column: JIMD-48-0.nxml-TABLE_1-Gene_s
Genes (10): ACAD9 BTD DLD FLAD1 HLCS PDHA1 SLC19A3 SLC25A19 SLC25A32 TPK1
